Paper: PMC2752141
Gene lists read by software from the paper's tables and supplementary files (Rummagene). Names were converted to human gene symbols, whatever the organism studied; row order is not kept.

Column: NIHMS113593-supplement-7.xls-Expression_Mining_Data-Tabel_S1_A_list_of_highly_expressed_genes_in_MSO-Cells_5_folds_relative_to_MSC-WT_cells
Caption: highly expressed genes in MSC-O cells (>5-fold) relative to MSC-WT cells were listed in **Supplementary Table 1**
Genes (74): AKAP9, AP1G2, ASPH, ASTN2, BMPER, BTBD3, CAMK2D, CCDC38, CDR2, CERT1, CHAF1A, CHIC1, CNOT2, CNTN5, COMMD10, CRACD, CYCS, DST, DYM, EPB41L3, EREG, FBXL22, FBXL7, FBXO7, FKBP1A, FOXL2, GRIK2, GSDMB, GSTT2, HNRNPD, HSPA6, IGF2BP3, IGFBP2, ITGA7, ITGB1, KANSL1, KCNN2, KIF21A, KIF6, LYLDT1, MACF1, MGST1, MICU1, MIER3, MKNK1, MMP1, MPP7, NAPEPLD, NPTN, PAX3, PGBD5, PMS1, PSG1, PSG7, RBM33, RICTOR, S100A4, SAMD9, SFRP2, SIAH1, SLC14A1, SMCHD1, SOST, SSTR2, TAC1, TFAP2A, THSD4, TIMP3, TMEM116, TNKS, TRHDE, USP12, USP45, VPS53
